Paper: PMC2809101
Source: Rummagene, which extracts columns of genes from supplementary tables. Genes are given as human symbols even where the study used another organism, and not in the table's order.

Column: pone.0008836.s009.doc-0-Ensembl_Gene_Identifier; pone.0008836.s009.doc-0-HGNC_Symbol
Caption: of identified potential miR-145 targets containing seed sites in their 3′UTR is presented in **TABLE S1**  List of potential miR-145 targets (defined as downregulated transcripts with at least one miR-145 7mer, 7mer-1A or 8mer seed site in their 3′UTRs).(0.11 MB DOC)  Click here for additional data file
Genes (77): ETNK1, PPIP5K2, SERP1, TRIM2, SLC35B3, NIN, SLC25A20, GMFB, VANGL1, SWAP70, DTD1, MPZL2, PIGF, EXOC2, ADPGK, USP37, TMEM65, PKNOX2, EIF2AK1, ABRACL, TMEM9B, ADAM17, CCDC25, TXNDC12, IVNS1ABP, EIF5B, GABARAPL2, MRPL17, METTL15, QSER1, ACBD5, ERLIN1, IMP3, DENND10, ARL6IP5, USP46, SLC6A20, GPR180, PODXL, GCLM, SFT2D1, PPP1R9A, CCDC28A, PPP3CA, RAB11FIP1, FAM3C, GCSH, ABHD17C, GK5, C5orf15, FSCN1, POFUT2, CCDC43, PTK2, MGLL, BIRC2, YES1, GPD2, ALDH5A1, ZNF805, MTR, SPTLC1, NDFIP2, AGFG1, F11R, MRS2, ATP11A, MEST, IFNGR2, MOCS2, NCEH1, AP1G1, HMGCR, PALS1, UNG, SIKE1, ARPC5
